Paper: PMC11065001
Source: Rummagene, which extracts columns of genes from supplementary tables. Genes are given as human symbols even where the study used another organism, and not in the table's order.

Column: media-1.pdf-0-Unnamed_1
Genes (13): RAB8B, SLC43A2, ZNF518A, NEDD4L, SQSTM1, CELF2, HLA-DQB1, TCF25, YPEL3, LILRB4, CANX, CTSB, HLA-DRB1

Column: media-1.pdf-0-Unnamed_3
Genes (15): SIGLEC11, CTSB, DOC2A, CTSH, ABCA7, APH1B, MYO15A, SPPL2A, ABCA1, ALPK2, ECHDC3, NYAP1, WDR81, SORT1, ADAM10

Column: media-1.pdf-0-TMEM219
Genes (10): HLA-DRB5, TREM2, ERO1A, HLA-DRA, AMPD2, NDUFS3, HLA-DQB1, RPL13A, FCGR3A, GRN

Column: media-1.pdf-1-NCK2
Genes (28): APP, PLCG2, JAZF1, SLC2A4RG, TPCN1, SEC61G, PTK2B, COX7C, BIN1, ADAM17, CR1, HESX1, SLC24A4, FERMT2, SHARPIN, IL34, PLEKHA1, SORL1, SPI1, TREM2, IDUA, NME8, CD33, MAF, SCIMP, GPR141, WWOX, KLF16

Column: media-1.pdf-1-Unnamed_1
Genes (22): WDR81, IGH, IL34, ABCA1, PRDM7, ADAM10, INPP5D, ALPK2, SORL1, SHARPIN, APP, VKORC1, COX7C, HESX1, HS3ST5, SNX1, SPPL2A, ADAM17, SLC24A4, TNIP1, MME, CR1

Column: media-1.pdf-1-Unnamed_3
Genes (26): SLC39A13, MARK4, RABEP1, ABHD17A, DNAH12, TCAF1, MYH14, TRIP11, SLC25A11, PACS2, PARP10, BIN1, MAP3K2, RNF43, TLN2, TEX22, SPACA6, GYPC, LACTB, TNXB, TMED3, GSTM5, FOXP4, DOC2A, CCDC81, PALM

Column: media-1.pdf-2-ABCA7
Genes (25): IL34, SORL1, SIGLEC11, MYO15A, TMEM163, SPPL2A, NCK2, BIN1, NME8, TREM2, KLF16, HESX1, SHARPIN, TPCN1, PLCG2, PLEKHA1, SPI1, MAF, SCIMP, APP, SLC24A4, IDUA, PTK2B, WWOX, CR1

Column: media-1.pdf-2-Unnamed_2
Genes (26): ABCA1, IGH, ALPK2, EPHA1, ADAM10, COX7C, CTSB, MME, IL34, CR1, RASGEF1C, INPP5D, SNX1, HS3ST5, PICALM, FERMT2, VKORC1, ADAM17, SPPL2A, PRDM7, HESX1, TNIP1, SHARPIN, SORL1, WDR81, SLC24A4

Column: media-1.pdf-2-Unnamed_4
Genes (25): PARP10, MARK4, BCAM, CLEC11A, GYPC, IZUMO4, GSTM2, TRIP11, DNAH12, SPACA6, SLC39A13, BIN1, MYH14, ETFB, PACS2, TMED3, RNF43, PALM, DOC2A, MAP3K2, LACTB, GSTM5, RABEP1, ABHD17A, SLC25A11

Column: media-1.pdf-3-Unnamed_1
Genes (15): SREBF1, SCARA3, APC2, ZNF652, PFKFB2, FERMT2, TREM2, ALKBH5, APP, CLU, SPOP, FGFRL1, FCGRT, ARHGEF3, PPP1R16A

Column: media-1.pdf-3-Unnamed_3
Genes (16): WNT3, GPR141, IQCK, ADAM17, SEC61G, TMEM106B, TSPAN14, CLU, JAZF1, IKZF1, TSPOAP1, FERMT2, PRKD3, CNTNAP2, COX7C, MEF2C

Column: media-1.pdf-3-TEX22
Genes (15): GPX4, TCAF1, ZNF276, CCDC81, PPP1R35, BSG, RNF130, COPS6, FOXP4, SLC43A2, MALT1, TNXB, FCER1G, NEDD4L, NRBP2

Column: media-1.pdf-5-GRIK4
Genes (13): SLC44A1, GRINA, PUF60, YWHAQ, LRRC37A2, MAEA, UXS1, JAZF1, ADRA1A, AMPD2, TMEM106B, EGFR, GPRC5B

Column: media-1.pdf-5-Unnamed_1
Genes (14): PCGF3, MARCKS, PLCH1, AP4M1, TNIP1, CTSH, GPSM3, ATG16L1, PIH1D1, CTSB, CD55, IAH1, TMEM167B, SDHC
